Paper: PMC12403584 (part 3 of 9)
Gene lists read by software from the paper's tables and supplementary files (Rummagene). Names were converted to human gene symbols, whatever the organism studied; row order is not kept.

Column: 12915_2025_2390_MOESM9_ESM.xlsx-Sheet4-Supplementary_Table_S4_Source_data_of_the_differentially_expressed_genes_in_multiple_compared_groups_in_Supplementary_Fig_S5b
Genes (2497): MGST2, EFNA5, NDST2, LDLR, RARRES1, HSPA5, ATP5F1A, CAPZA1, SYNJ2, NR4A3, RBP4, FTSJ1, SGCG, FLNB, DNAJB6, C1R, NCOR1, LVRN, ANPEP, ITPRIPL2, PSEN1, C1QTNF7, ARID4B, CDH11, PRDX5, RALB, GFRA2, CENPP, EGR3, NDNF, NAA30, C2CD4B, FNBP1L, ARL2BP, MS4A2, IL1RAP, TP53BP2, GPX1, CUL3, ORMDL3, GPR183, DCLK1, ATP6V1G1, TNRC6B, PCDH18, ABLIM1, OLFM1, RAB13, CRK, SPOCK2, PELI1, PTGFRN, EIF4EBP3, STAG1, TAL1, CIPC, REL, MMP16, ATP5ME, MX1, AVPR1A, LYSET, BTNL9, SERINC5, DDRGK1, ZBTB10, SNX18, PARP1, HEXA, RGS16, EFR3A, SLC7A2, ARL15, RNF6, APOLD1, ODC1, ILF2, MOGS, GRAP2, ANXA6, CTSH, S100A11, GON4L, CANX, NSA2, PSME3, PTPRC, MPC2, FAM204A, THBS3, PROCR, ESAM, SNX10, SRSF3, PXK, CD83, NCKAP1L, PCDH17, SBNO2, CSTF3, EXOC6B, PAWR, PSMC1, VPS36, PRKACB, GALNT5, ZSWIM6, TNFRSF1B, SECISBP2, CREB5, NOAZFP, HS6ST1, RPSA, ATRAID, N4BP2L2, RB1, NHERF2, SMARCA2, MAP2K3, ABCC1, CD248, CELF2, BEX3, PI15, RAF1, GALNT1, RPS13, ANKRD13A, ACTR2, GLB1, CCDC146, OSR2, SP140, OGN, HES4, PRKAR2B, KATNAL1, PPP1R10, LRRFIP2, SELENOP, KSR1, PRSS12, PAIP2, IFIT2, UAP1, GCNT1, CST3, AK2, MFF, OAS1, WBP2, SASH1, VWA5A, SNRPF, IFNGR2, WFDC2, CXCL10, ITPR2, MYL9, CFH, VWA1, HDAC5, INPP4B, NR4A2, TOB2, RABAC1, SLC25A6, CALD1, EEF1G, PSMD12, HNRNPA0, RFLNB, PCOLCE2, PDGFRA, PELO, SLC16A14, CCN1, SH3RF2, ATP1A1, CAPZA2, ASH1L, ACTR3B, FRMD4B, CRHR1, APOA1, USP2, KAZALD1, BMP1, NOB1, RPL34, RASL11A, MOXD1, DNAJB1, MAP4K4, CYYR1, IK, CHD9, TFAP2A, GNAI2, RNF144A, RPS3, GNPTAB, CTNNA1, LRRC32, BICC1, AMFR, MFN2, KMT5A, CD163, RAB1A, M6PR, MTSS1, MAT2A, TBC1D1, IL11RA, GLI3, GYPC, HOXB7, SRSF7, PPP4R2, SZRD1, RPL35, PEG3, TGFB2, SEMA3D, LAMA1, BRI3, ENTPD2, CD59, CMTM6, ADGRL2, SMNDC1, ELN, DNAJC21, SFRP2, GTF2A1, BANK1, INPP5F, MXRA8, CSDE1, CUL1, EZR, TRPC6, NDUFB8, CXCL2, AP1S3, OTX1, CCL14, COX7C, ZNF8, LRRC10B, NLRP3, DRAM2, HEY1, RIT1, LRRC59, PYCR1, ANXA8, SNX5, DDX17, CLK4, CD68, RAMP3, HSPA8, SIRPA, CSTB, RCN1, NFIL3, PFN1, CLEC2D, NIBAN1, FMOD, CYTIP, RNASE6, TAX1BP3, ARG2, SPARC, AAMP, PAK2, LPAR1, PIEZO2, KLF2, FYN, HPCAL1, RPS6, PCMT1, PFDN2, LRIG1, SP3, CXCL14, CD151, HEG1, TMX1, RAD21, RCBTB2, C1QTNF1, CLU, SYTL3, GM2A, C1QTNF3, MMP27, GLUL, UBE2S, SEC61G, LTBP2, NPY, SPTBN1, INSR, RHOQ, RPL3, AHNAK, FHL1, DPY19L4, ENPP4, EMILIN1, IRAK1, DCTD, BCL2L13, MED4, MS4A4A, PLOD1, GUCY1A1, THRA, RPS9, LARP6, ECM1, EFNA1, RPL23A, PDPN, KDM4B, ENTPD5, HSPA1L, PTX3, ITGA1, RPL4, FAM177A1, CTSK, HSPA2, TGIF2, TSPAN6, LOXL1, HDAC2, NRN1, MAP3K7CL, ACBD3, SCARB2, PLIN2, BCAR1, AREG, SQOR, U2SURP, TNFRSF21, TRIB2, SEMA6A, CPZ, HIGD1B, CRB1, RPS10, EIF5, SLC16A1, RPS4X, CEBPD, MATN2, MCAM, CLK1, ZKSCAN1, HOXD10, CRLF3, SFRP1, SELENOF, ATP5MC3, GLRX, GPR65, LTBP3, HEXB, ADIPOR2, PTPN2, COL11A1, PLEKHG1, RUNX1, TFAP2C, FABP5, APOE, FKBP9, CNTN3, APP, ANGPT2, RGS2, SRSF4, EPB41L2, JUNB, KMT2E, CCDC9, CNN1, BCL2, MAGI2, FGFR1, RNF130, PCF11, ACIN1, YWHAE, SYNE1, PARVA, P3H1, LAMA2, ALDH2, SRRM1, KLF10, CFD, DNAJC10, DAAM1, BPTF, PCSK9, XBP1, PPIF, COLGALT1, BTG2, CD74, IFIT1, TSPYL2, PSAPL1, PI16, PTPRK, TP53INP1, PSMA2, CCT8, TRAM1, VSIG2, RPL11, MCTP2, RBPMS, RCN2, PLA2G4A, RHOB, GRB2, VOPP1, CSPG4, CAPRIN1, ITGA11, PKP1, RNF149, SNRPN, PTP4A1, MEST, ELF3, UBASH3B, RACK1, CEP170, ACKR1, PRR13, MSX1, EPS15, FGF10, WASF2, STX11, HOPX, FCER1G, CD81, CLINT1, HMGCS1, TCF7L2, CHORDC1, COL5A1, GNL3, SPRY2, ADCY7, PDE3A, ANTXR1, POLR1D, EIF4H, PHF20L1, LGALS1, NTRK2, RUNX1T1, HLX, CNBP, SLPI, NDUFS5, ID2, RPL21, MSMO1, CRISPLD1, PCSK5, RPS27A, KDELR2, CDKN1B, GIMAP1, MIF, DCUN1D1, LDHA, SSR4, TGFBR3, OSMR, BOC, UBC, SCLT1, HSPB1, CTSC, SRGN, STAT5A, BCR, ADAMTS9, ANGPTL2, TRA2B, SMARCD3, RPS15, FBL, SPC24, DIPK1B, ISG15, BTG1, GNG11, SF3B1, ENDOD1, TUBA1B, NOP58, PTGIS, EEF2K, GALNT10, SSU72, ATP6V0B, B3GNT9, PPT1, DCN, GAB2, TBX2, TJP2, COBLL1, IPO7, PDGFRB, EPS8, PEBP1, GJA4, GRAMD2B, LUM, NEK6, NAA50, SPAG9, CCN4, SORBS2, TRPV2, PHGDH, TIMP2, SNTB2, B3GNT2, BET1, CHST14, CHCHD10, SOCS3, GPX7, FBN1, PICALM, RBMS3, LRP6, ITGA8, CD2AP, NOTCH1, NME1, RPS8, CGGBP1, DNAJB4, ZNF292, IL33, FTH1, COL12A1, ACP5, NDUFC2, TNFRSF18, COQ10B, RPL12, ARID5B, ZFAND3, SNU13, HNRNPC, IRAG1, ISLR, ARL5B, GAS1, GINM1, RALGPS2, BTF3, PLN, CTSB, SDCBP, SLIRP, IFRD1, ACTR3, MBOAT7, CLSTN2, TM4SF1, SRSF5, IFIT3, RPL22L1, AMOTL2, RIMKLB, P2RX1, GLIPR2, ADAP2, PAQR5, RPS18, ANGPT1, GPC5, HINT1, NUP50, GNGT1, ARHGAP24, RBM24, SLC9A9, CPE, SLC38A2, NAMPT, PRR14, RPS17, SPRED1, PRELP, C1QA, CTSS, GGH, LTBP1, PRCP, CRACDL, IFNGR1, IRS2, CLVS1, TPM2, MORF4L1, SYNM, RPS6KA3, IL1R1, PTPN11, BHLHE41, RPL10A, DCAF5, TAGLN2, FBN2, LACTB, NPNT, BCAM, KMT2A, DNASE2, SH3BGRL, RPS12, CEP85, PDXK, RPS27, GRB10, UXS1, GLG1, ITGA7, CD40, EFNB1, MAFB, SSBP3, RUFY3, GDF10, AZGP1, RASGEF1B, VCAM1, SPON2, TTYH2, ENC1, SET, RNF144B, ERF, CYB5A, EIF2S3, TM9SF2, WSB1, PDK4, CHID1, CDV3, KIF6, LYSMD2, SEMA7A, SDF4, SLC12A7, SNED1, TWIST2, IL13RA1, PKIA, FAU, SPINT2, GGTA1, GAB1, DSN1, TBX3, KCTD20, SAFB2, KIT, OGFRL1, INTS6, PTN, STK26, ANXA5, BMPER, DUSP2, GCSH, EPHA2, ITGA9, COL21A1, ITM2A, FUBP1, NAV1, NR2F2, GFI1, KLF11, ANTXR2, TMBIM1, RPL15, NBEA, PPIC, TRIP10, TRIM56, PDIA3, DNAJA2, RBX1, PCDH7, VEGFA, ADAMTSL3, DEPDC7, TXNIP, GJA1, SMIM10L1, EIF3K, PDE2A, PTPRD, COL6A2, MYB, PTBP1, ATP5PB, CDC50A, RHOJ, TESK2, ALOX5AP, PLEKHA1, NKAIN3, TFPI2, RPLP2, APLNR, SRSF2, CCDC117, MAPK6, LIF, UBA2, CYP1A1, RPS29, UBD, STAT5B, CHD2, ADD3, RSRP1, LAMP1, ADAMTS2, DOCK5, VAV1, PNRC2, NIBAN2, CD72, ECSCR, SLC2A3, DUSP1, ADAMTS4, ATP13A3, DNAJB11, ASS1, CCND2, NDUFA5, FUT8, RPS20, SNX9, ID3, THEMIS2, ST3GAL1, ZNF750, EFEMP1, RPL29, FOLR2, ABCC11, MYH10, HSPH1, NDUFS3, IL7R, TENT5C, MMP23B, DDX6, RCN3, STXBP5, TMSB10, TRIB1, ATP5MC1, PEPD, MCTP1, PKM, ASNS, CMTM7, NFIA, NFKBIE, CPXM2, PLCL1, FBLN1, ELK3, ARHGAP25, RGL2, PTGDS, DDX3X, EWSR1, PCP4, PDLIM1, EDNRB, DDR2, ADAMTS15, RND1, ARF4, TMEM106C, PCBP1, BGN, WWC2, MYO10, FOSL2, HBEGF, FXYD6, RNF7, BRD4, MGP, SPCS2, EIF1, RASL12, SERINC3, RBFOX1, GUCY1B1, ARPC2, MSH6, NTN1, SMC4, ARPC5L, LAT2, NAA20, AGRN, VAT1, HNRNPH2, SMYD4, CNOT9, TP53I11, ATF3, TFEC, MFAP4, TACSTD2, CSNK1A1, PAFAH1B3, KLF6, MICOS10, GOLGA5, UNK, CXCL12, TSC22D1, SPART, CCDC112, RPL36AL, GAA, EMP1, TUBA1A, MAML2, SLC24A3, RPL35A, PABPC4, TEX261, DPT, SAR1A, WWP2, CRIM1, KITLG, RAC2, PUM3, COL8A2, SETX, MASP1, GNAI1, SLK, FCHSD2, CADM4, EIF4G1, PITX1, GAS6, BCHE, ADGRG6, MYC, ARF1, TOP1, ZFP90, MATN4, CCL2, ADRB2, COP1, TSC22D2, PIGU, CASP7, PSME4, GADD45B, PSMB9, ECM2, NPC2, RNASET2, NBL1, EEF1B2, GATA2, CAP1, ARHGAP21, GFRA1, CHD1, BCLAF1, TWIST1, KLRG1, S1PR1, FAM91A1, S100A13, RFTN2, ANGPTL1, SDK1, SEC11A, FCGR2B, CD164, SLA, LGALS3, NOCT, CERS2, CAV1, DHX15, ACY1, CUL2, SMIM3, FMO1, PRDM1, IL33R, TUBB6, CRISP3, MANF, ARL4C, ELF1, PDGFD, COL6A5, FKBP2, AGTR1, TXNL1, RAP2A, ZDHHC20, TINAGL1, LSAMP, MME, CTSF, EIF4E, SELENOS, HNRNPA2B1, CTSA, RPS21, ZMAT2, YBX1, IL1R2, LPCAT2, AEN, SUMO1, PTPRB, HEXIM1, PSPH, MYH11, PARP16, GXYLT2, LLPH, MAF, ATP5IF1, PLPP1, CD247, NIPBL, MYLK, IRAG2, MFSD1, CCDC88A, IL10RA, GADD45G, RNF122, PHC2, ATP5PD, CDH5, FRMD3, ETS1, SKIC8, HMGB2, CD82, PIM2, SDC1, AHI1, HNRNPA3, ARCN1, COL1A1, SH3D19, ACOX1, KDM5B, TMEM263, KRT10, THY1, TIMP3, STUM, EHD4, TESPA1, ARL6IP1, CREB3L2, ICAM1, CRTC3, TRA2A, TMEM88, RETREG1, VASH2, FAM111A, F8, LAMB2, FAM110C, ABI1, PTPN18, PEAR1, ADH1C, PEMT, SVEP1, TOX4, IFIH1, MAGOHB, RPS16, TMED2, MXI1, ASPN, SCN7A, ADAM8, NOTCH4, ADAMTSL4, CD53, KDR, CYBA, PMP22, MMP2, RPL26, VBP1, LRG1, GNPNAT1, DBI, FIBIN, CNDP2, PSMB4, FKBP11, CHIA, LITAF, DACH1, SUPT4H1, GNG12, MDK, DNAJC13, PPIB, UBB, AFF4, HSD11B1, SETD5, SETD2, ATP6AP1, TARS1, AEBP1, AFAP1L2, TNC, PTGS2, CRABP2, NID2, S100A6, DAZAP2, FH, FXYD7, MGST1, UCHL5, UACA, KANK3, TRIO, COL7A1, HMGN2, NDUFS4, BCL2A1, MTMR1, SH2B3, ADAMTS12, PSMA1, FGD4, MRPS6, NABP1, ATP5MF, RASAL2, SOCS4, FKBP4, ZEB1, GLIS2, MYH9, SMAD3, POLR2A, PPP1R12A, RALBP1, EFNA3, BDKRB2, DYRK3, GJB3, SLC1A5, FBLIM1, NFKBIZ, ROBO1, WDR77, IL1A, LRP1, ZFP36, CFL1, POSTN, RPLP0, ETS2, ARHGEF17, INSIG1, CHI3L2, MMP14, TNFAIP3, ZRANB2, HNRNPAB, SEMA3C, HSPA9, VWF, COL15A1, NAV3, PLS3, OSM, MRNIP, CD47, PHLDA1, IPO5, SLC5A6, ADGRD1, CILP, EMD, CRABP1, SYTL2, C1QB, TYROBP, LAMTOR3, HMGA1, OAZ2, TXNDC17, AJUBA, DIAPH1, CPXM1, SERPINF1, CERCAM, H2AZ1, MATR3, CHD4, CCDC80, IL6, SLC39A10, MTCH1, LIMS2, DNTTIP2, CAD, SLC71A1, TSC22D3, PDCD6IP, FAM43A, SYNPO2, EIF3G, AARS1, PHACTR2, NPM1, SLC3A1, MSN, TXNRD1, DKK2, IL18BP, EGR1, CACYBP, PLXNC1, HSP90B1, TNFAIP6, PLEKHB2, MLPH, RGS5, EPB41L3, MCL1, FSTL1, TMEM258, ASXL1, RPS19, TBC1D4, ICAM3, PDGFA, SLC30A5, GULP1, RPGR, SUN2, HRH4, CHST3, LEPROT, PAFAH2, GLO1, COLEC12, AKIRIN2, BRD2, GPX8, CARMIL1, GHITM, TMED9, CCL3L1, KALRN, RASGRP3, SOD3, ST7, NID1, JUN, P4HA1, EBF2, ZBTB20, NREP, FJX1, RND3, BAZ1A, LAMC3, FOLR1, SLIT3, MSR1, PHLDA2, CD14, DUSP5, CGREF1, MEGF6, IRF2BPL, SNRNP70, RCAN1, NKTR, SPOCK1, PSMB2, DISP1, EIF5A, ITGAV, RPL37, DDX21, CUL5, RPS23, DNAJB9, CNN3, CRIP2, ERLEC1, CORO1C, NCK2, GATA3, DNAJC3, CSRNP1, SLC39A1, NDUFB5, F13A1, ZFAND5, LRRC57, SOX4, PSAP, HPGDS, RAB27A, RPS6KA1, SKAP2, TMEM47, UFSP2, MYL6, TNFSF12, WDR43, RPL31, NDUFAB1, FLII, CNMD, CLDN4, B4GALT1, ACTG2, AKAP12, THSD4, GOLGA7, UHRF2, FNDC3A, RLIM, ADAMTS14, MAST4, TIFA, CPED1, LHFPL2, MOB1A, QSOX1, NUDT9, BLTP1, SPCS3, LIMCH1, TSPAN3, HNRNPL, BRAF, EFEMP2, IFITM3, ENTPD1, THRAP3, RPL39, CPEB4, BEND5, CAMSAP2, ELL2, TGFBI, PCNA, PCGF5, SEC61B, FADS3, IGFBP2, ZBTB38, MTUS1, CPEB2, POFUT2, EIF4G2, PPM1L, ESYT3, SOX11, PKIG, PIK3C2A, U2AF1, ITGA6, GRPEL1, RDH12, SOX17, CKS2, ABCE1, RPL7A, TPP1, PLEKHA2, GHR, SP110, ADAMTS17, JADE1, ITIH5, C1QC, DHX8, MOAP1, GRIA4, TNFSF9, TESC, FAM20A, RNF13, BATF, CHST2, FBLN5, ARPP19, TCF7L1, CCL19, TNFAIP8, BRD7, RAB18, SVIL, PAM, COL4A5, NKG7, LPP, NAALADL2, AHR, PDZD2, PXDC1, NUDC, PTEN, COL27A1, CALU, CLEC11A, KLF4, GIPC1, FILIP1, ETV3, FCGRT, TNFSF10, SRSF6, IER2, TIMM8B, SMOC2, RERGL, COL4A1, ALG5, TIAM1, MORF4L2, SERF2, PPP2R5C, KCNJ8, ARRDC3, FOXRED2, GPRC5A, PGM5, FKBP7, HOMER2, RGS1, TSKU, GPC3, BASP1, PYGL, NT5E, FOSB, MAP1B, MECOM, SSR1, RPL38, RIPOR3, HMGN3, FOXN3, YIF1A, GAPDH, SERINC1, CD34, GZMA, PDE9A, BHLHE40, CRYBG3, RPL28, FTL, RAB24, CLEC3B, PER1, PDCD10, HMGCR, TET2, TIPARP, GLT8D1, PLA2G7, LYN, PPP2R1A, HTRA1, ALDH1A3, PSMA6, RPL13, SEMA3G, SOS1, CYTH1, ATP5PF, RPS28, ACER3, PSMD7, LIPA, CKAP4, PNPLA6, MTREX, CITED2, HMOX1, JMY, VIM, AR, PIK3R1, TMEM41B, MYDGF, TENT4B, ARID5A, STAT1, IGSF3, RAP1B, QKI, DUSP11, PRRX1, BZW2, CYBRD1, ST3GAL2, B2M, PEAK1, PACSIN2, PITPNB, ATP5F1C, EGFL7, C1QTNF6, SEC62, HNRNPDL, PTMA, BMP2K, EMID1, CCND3, FAM110D, IFI6, NACA, GFOD2, GPRASP3, SRPX2, STX12, RPL19, ACAT2, SRRM2, CSF2RB, MFAP5, UGT1A6, PNKD, TCP1, SWAP70, THBS1, TEAD1, KMT2C, MOB3B, HNRNPH1, NFIB, MSRB3, SRSF1, COTL1, RPL18, IRF1, PITPNC1, BST1, MIA3, DDX5, NFKBIB, EMCN, STAT3, RELB, CCT7, KCNK5, RASSF3, TSPAN9, TTC3, NDRG1, DLG2, SPPL2A, BFAR, DNM1L, FNDC1, PRMT1, FN1, MFAP2, CDC42SE1, CYCS, MESD, FGL2, HNRNPF, DGKZ, TOB1, SMTN, MTPN, LIMA1, UBR1, SPSB1, C2, NISCH, PTH1R, PAFAH1B1, LAP3, RPL17, TIA1, TNS1, HSP90AB1, FOXO4, FKBP10, SYS1, ATF4, PPP1R1B, EIF4G3, ZNF385D, NAB1, CAVIN2, MAP1LC3A, THBS2, CLEC2B, SERTAD1, KCNE4, UBAP1, SDC2, DGCR2, STYX, CNOT2, DEK, NUCLEOLIN, PPP1CB, SKIL, RPS25, CLPX, PXDN, TNIP1, GRK5, FMNL3, RPS7, SEC13, GJA5, DEGS1, LDB1, PTTG1IP, MAFF, ATOX1, NME2, FCGR3A, ADAMTSL1, TMED3, LRRN4CL, MAP4K3, PEA15, CAMK1, JMJD1C, PSAT1, OAF, EIF4EBP2, LCP1, ENY2, FBXL7, VKORC1, SEC11C, RNF19A, ELOB, CLEC1A, RAPGEF2, RPL7, SEC14L1, FAM162B, MORN2, HSPA6, SLC25A39, KRTDAP, SOD2, SIK1, GASK1B, TIPE1, CDC37, TEX14, PTGES3L, SLC44A2, HMGB1, MFGE8, CHST7, SRPX, ANGPTL4, LMOD1, CRISPLD2, ALOX5, EIF4A2, SCUBE2, HADHB, PIK3R6, IGF1, IL4R, USP37, FLRT3, SRGAP1, SORBS3, JAK1, N4BP1, MTA2, RAN, SYN1, BIRC3, PRNP, C4BPA, PDE7A, H3-3A, PNN, PPIA, DSC3, GGCX, EGR2, PDE1A, DENND5A, TPM1, ITGB2, LPL, KIAA1191, AEBP2, RAMP2, GNAI3, S100A16, BNC2, HMGN5, RASD1, SMARCA5, PAPSS1, BZW1, OTUD1, ZBTB16, FILIP1L, MBOAT2, EIF3F, FAP, PDCD5, SURF4, HNRNPK, FGFBP1, NARS1, TMEM123, IGSF10, OMD, PLAAT3, CDO1, SEM1, IGDCC4, VGLL3, CYLD, FAM25A, DUSP6, CEBPA, KCNA5, NR3C1, CAV2, HSPG2, LOX, GNA13, RBBP6, MYOC, CCNL1, ATP8B1, EGFL8, ITGB1, ITIH4, HIPK3, WEE1, PTK7, IRF8, MXD1, G3BP2, PRKCH, RGS7BP, SARNP, GMFG, ATL2, ZRANB1, DGKH, NUFIP2, MSL1, ARHGDIB, ZFHX4, CYGB, PTGER3, ID4, CYSLTR1, RAMP1, EPSTI1, NADK, CDC42EP4, CCDC152, ADAMTS5, RPL8, OGT, FSCN1, EEF1D, COL4A2, NAV2, DACT1, MAPRE1, PPP1R2, PERP, NXF1, EBF1, PLXDC2, AGT, GNAS, CD69, DNAJA1, MAGI3, PPP2R5A, RB1CC1, CD44, SNAPC1, AAGAB, CCBE1, RAB27B, CD9, IER5L, MDFI, ASAH1, PFKFB3, GCSAML, NHERF1, RPL18A, CALM1, ATRNL1, ABCC9, TUT7, MPZL1, FLOT1, GADD45A, GALNT3, CAVIN1, GPRC5B, PRICKLE1, ERAP2, SPRY4, SNX6, RASSF1, SYNE2, YWHAQ, SNRPD2, CEP83, ERGIC1, RAB7B, IGF2, ENAH, YPEL3, ATP6V1E1, LTBP4, RARRES2, CD36, NUDT21, DSE, DST, GPC6, PSMA3, CKB, ATP5F1E, HNRNPD, PGK1, RAB21, STAT4, TSPAN12, DLL4, PSME1, KLHL15, PLEKHO1, RPL32, COL18A1, ALYREF, RAPGEF5, ARIH1, LMNA, ACSL4, SAFB, PRKAR1A, YWHAH, IGF2BP2, ALS2, DAB2, CREM, GPER1, BACE2, PIP, SRGAP3, SLC5A3, DSTN, ESR1, KCTD12, ANP32B, LGALS9, COPS9, DLC1, CSRP2, CYP27A1, FLNA, PLAU, TANC2, CYRIB, ARHGEF7, MITF, CHL1, MEGF9, SERPINH1, XPO1, GPS2, PTGES3, COL14A1, OST4, COPB2, SFXN5, PDE4B, AMZ2, WIPF1, LMAN1, FDPS, ITGB3, MYO5A, IQGAP2, LTV1, NOTCH3, SLC26A4, PROS1, PGAM1, STK17A, USP15, FKBP5, LMCD1, SLC41A2, GOLIM4, CTNND1, TGFB3, COL5A2, FYTTD1, FXR1, IQGAP1, PIM3, NUCB2, IFITM1, ALDH1L2, TMEM205, SMIM7, NET1, LMAN2, TNFAIP2, CD300LG, GMNN, HSD17B12, H6PD, STK24, IL6R, RNF11, LCN2, CFI, PTPRE, ZNF395, MRC1, TNRC6A, SMAP2, SCAF11, PACS1, A4GALT, DDIT4, CAMK2D, SAT1, PKD2, ARHGAP18, RAB10, ANO6, FAM180A, YBX3, LOXL2, HDGF, EID1, TNFRSF12A, CTSD, SPCS1, GNG10, IL10, RPS26, HES1, HMCN1, RAB22A, ST13, EIF2S1, APOD, RPL10, CLIC4, TBL2, IL2RA, COL16A1, NCAM1, NDUFA3, TENT5A, S100A10, HPGD, HERC6, GSE1, PLPP3, UFM1, LEPR, TMEM59, BTG3, MYO1B, TMSB4X, RPL37A, ALCAM, ERRFI1, GFRA3, ENHO, SERBP1, EDEM1, ARAP3, COX7A2, TIMP1, CLMP, ENSA, FCER1A, MAL, IL6ST, TXNDC5, CALCOCO2, IGFBP7, TACC1, NPEPPS, RPS2, BNIP3L, NFE2L2, MPC1, ATXN1, HIVEP2, ROMO1, DHX9, LAMA4, ECHS1, LIMS1, RRAD, CALCRL, ZCCHC8, PTPN1, KPNA2, BACH1, PODXL, SNX7, COL1A2, PHLDB2, TCTN2, ARL4A, NCF2, YWHAZ, CEP85L, PLK2, COMMD6, PLCG1, RNF14, OAT, SBSN, FBLN2, MT1A, GFPT2, COL6A6, CIRBP, TPM4, NOTCH2, SELENOW, SOCS1, WDR26, NES, DOCK11, SON, PRDX4, SNF8, UGCG, GRSF1, UBE2H, AMPD3, RPS24, CHRDL1, RPL36A, TCF4, TGFBR2, COL3A1, PENK, CAMK2N1, SHISA5, PPP1R3C, CYP51A1, SEMA3A, MAP3K20, RGCC, IGF1R, SPATS2, AQP1, C3AR1, RPS3A, CALM2, EIF3M, OLFML2B, FAM81A, TM9SF3, DMKN, RPL23, TPPP3, RHOA, MCC, UBQLN1, LGALS7, GBP1, LAPTM4B, ITGA2, HERPUD2, AP3D1, RRBP1, PTPRM, SKP1, IL18R1, ERG, IER3, BMP2, THBS4, PDE4D, KIF5B, EBI3, TAGLN, STMN1, EDN1, F2RL2, LGMN, S100B, NFKBID, ZC3H12A, HDLBP, NOLC1, C4A, ST8SIA4, FLNC, LAMB1, NDUFB1, RAI14, FOS, ARHGEF12, ADGRV1, RPS11, CADM1, TBC1D8, PMAIP1, API5, BCL6, SH3GLB1, DPY19L1, SH3PXD2A, NRARP, DKK3, AFF3, GPM6B, ZCCHC24, ITGB8, TSPAN11, RIOK3, EMILIN2, TRAF3IP3, MARCKS, MAGED1, P3H4, IRX2, ZNF146, LAMC1, ITPRID2, PTGS1, ITSN1, RHOH, HCLS1, EIF1AX, RAP1A, PRKCA, CSF1R, NFIC, EPHB2, KBTBD2, PAIP1, HNRNPA1, NFKB2, PTBP2, GPD1, FES, ZEB2, VEGFB, SGCD, PTGER4, LHFPL3, IFT20, ANXA1, TAP2, QPCT, ZNF207, PLAT, ERP29, CCNL2, CCR5, RNASE4, HBS1L, PSMA5, NUCKS1, NPTN, ETF1, STRN, RCSD1, P3H2, UBR5, FAM135A, SMO, NRP1, ANXA2, AIDA, TSPO, CD244, TARDBP, MMRN2, JAK2, GNS, CS, FOXO3, ADIRF, CNTN4, PDIA6, GUCY1A2, GRAP, NDRG3, JAG1, GPR132, MTURN, LAPTM4A, AZIN1, LRRC17, KRT6A, ARL4D, PLAGL1, ZMYND11, SHMT2, GPR153, GJC1, TLR5, CNTN1, POLR1G, FHL5, S100A2, ITM2B, PARP14, IL13, KPNA4, PTMS, LRATD1, SLC9A4, CAB39, HIVEP3, SLMAP, KLC1, RPL13A, NRP2, TMEM260, PALMD, NFE2L1, METRNL, CERS4, DENND4A, BARX2, FKBP14, THBD, ADAMTS19, RBMX, LPAR6, SEC63, TUBB4B, CDKN1C, AUTS2, HS2ST1, GRN, WDR33, ADGRL4, BACH2, IGFBP6, AZI2, GNB2, FAM168B, CAP2, CIART, NFKB1, GATA1, P4HA2, CAPZB, RPS14, GPR31, MAP3K8, F2R, FOXP1, SEC24A, SELE, PHACTR1, PCNX1, LSM6, ADORA2A, GNG2, CKMT1A, XG, DPM1, TENM3, IFI44L, STON1, WFDC1, LONRF3, PILRA, ZBTB1, TMEM44, ATP5MC2, FLI1, CYSTM1, USPL1, FZD4, RIIAD1, ZNF800, RPL27A, TMEM35B, ARPC1B, SNAP23, HYCC1, ZNF644, MRC2, HILPDA, DOCK9, FOXC1, SPTSSA, CX3CL1, RPL22, CDC27, SSC5D, UBE3A, PNRC1, TMIGD3, PLAUR, TENM2, SQSTM1, UQCRB, IFI44, CTSL, FMNL2, CDON, ZBTB7A, MOB3C, MAP1LC3B, COXFA4L2, CHD3, ZMIZ1, MRPS26, ATP13A2, AIF1, PRSS23, EGFL6, NDEL1, CADM3, PPP2CA, ACTA2, UBA52, GEM, IRX1, RHOV, SLC25A3, IKBIP, SF3B6, CRYAB, HSPE1, FBXO24, SAMD4A, BTK, RPL5, LAMP2, OLFML2A, PLXDC1, CD46, RCAN2, PUS7, RPS5, EIF4A1, CLIP1, SQLE, CLIC1, JAM2, GLA, CALML4, NR1D2, EPRS1, MYADM, SERAC1, SNAI2, BCL11A, OAZ1, LHFPL6, RPL30, FABP4, PREX2, TMBIM6, PLCB1, PRP4K, HDC, SPARCL1, SRP14, EEF1A1, LTC4S, GMPS, WDFY3, STK17B, ATOH7, ACTG1, APBB2, MEOX1, CNKSR3, PCNP, ANKRD10, SEPHS2, PRDX1, LRRC23, HIF1A, REEP5, ACKR3, ATP6AP2, VCP, AGAP1, ID1, EMP3, CH25H, CAPN2, EIF6, ARGLU1, PPA1, COL19A1, DPYSL3, LXN, NFYB, PRDX6, ADAMTS1, HSP90AA1, PPP1R15A, CASK, DBNDD2, STAM, SCPEP1, GPBP1, FCN2, HSPD1, IER5, RHBDF2, NEGR1, DNASE1L3, LCP2, CDKN1A, SELENOM, PALM2AKAP2, ELK4, ENPP3, STEAP3, NEDD9, SLC25A29, PRICKLE2, TTC28, FMO2, BAG3, CYTH3, TMED10, STIP1, RPL6, CTNNAL1, NFIX, SNRNP48, LY6E, CLDN1, KIF3A, PSMB8, PPARG, CNPY2, CD93, KIAA0930, CDC14A, GPR34, MID1, RASA2, RGS10, KDELR3, SNCA, ACSF2, C1GALT1, TRIM47, RPL14, YES1, MAP2K2, LMO2, SPOCK3, FERMT3, HK1, ZC3H10, ROCK2, CDK2AP2, RPL27, TCF12, MAK16, ZC3H11A, VCAN, S100A4, C5AR1, RPL9, SEC61A2, MAPK1, TTLL7, ENPP2, GPNMB, CAVIN3, ZDHHC5, CALR, BRIX1, ASPH, TAP1, DYNLT3, COL6A3, STX3, NUDT4, FAT1, ZFP36L2, PPP4R3A, RPL36, UGDH, PHF11, KIAA0513, ARHGEF2, CCL24, RPLP1, HNRNPR, SBDS, CYSLTR2, CDC42, POLE4, S1PR5, DDX42, C3, MSX2, PMEPA1, CD63, COL5A3, SERPING1, IFNAR2, COL4A6, CD320, RPL24, CREB3L1, ZDHHC14, CNIH1, MYCT1, CTHRC1, SSR2, ADM, ZFAND2A, NFKBIA, IFNAR1, RBM3
